Paper: PMC3877025
Source: Rummagene, which extracts columns of genes from supplementary tables. Genes are given as human symbols even where the study used another organism, and not in the table's order.

Column: pone.0083281.pdf-0-Unnamed_2
Genes (36): ACOX1, AFP, ANO6, APOB, BAG2, BCAM, CKB, CTSD, ENO1, EXOC4, FLT1, G6PD, GAPDH, KNG1, LAMA4, LDHA, LNPEP, MPO, MVP, NID1, P4HA1, PDIA4, PDIA5, PFN1, PI4KA, PKM, PRDX6, SCARB2, SERPINE1, SERPINE2, SSR1, TNFAIP2, TTC7B, TUBB2A, UGDH, YWHAE
